Paper: PMC7005447
Source: Rummagene, which extracts columns of genes from supplementary tables. Genes are given as human symbols even where the study used another organism, and not in the table's order.

Column: mmc2.xlsx-Sheet1-Gene_Name
Caption: Table S3. Relative quantification of proteins identified in human vitreous samples
Genes (520): A1BG A2M AARS1 ABI3BP ACAT1 ACTB ACTBL2 ACTC1 ACTN4 ADAM22 ADAMTS1 AFM AGA AGRN AGT AHNAK AHSG AKAP3 ALB ALDH3A2 AMBP ANKRD24 ANPEP ANXA11 ANXA2 ANXA5 APCS APLP1 APLP2 APOA1 APOA2 APOA4 APOC1 APOC3 APOD APOE APOH APOL1 APOM APP ARIH2 ARSA ARSB ASAH1 ASPSCR1 ATF7IP ATP2B1 ATP5F1A ATP5F1B ATP5F1C ATP6AP1 ATP6AP2 ATRN AVEN AZGP1 B2M B4GALT1 BCAN BCL7C BIN2 BTD C1QA C1QB C1QC C1R C1RL C1S C3 C4A C4B C6 C7 C8A C8B C8G C9 CA1 CACNA1B CACNA1I CADM1 CADM2 CADM4 CALD1 CALM2 CALR CANX CAPS2 CCDC198 CCT3 CCT4 CCT8 CD14 CD44 CDH2 CDHR1 CDK12 CDK13 CDON CFAP44 CFD CFH CFHR1 CFHR2 CFI CHGA CHI3L1 CHL1 CLEC3B CLN5 CLSTN1 CLSTN3 CLU CLUL1 CNDP1 CNMD CNTN1 COCH COL11A1 COL16A1 COL18A1 COL1A1 COL1A2 COL22A1 COL27A1 COL2A1 COL4A2 COL5A1 COL5A3 COL6A1 COL6A2 COL6A3 COL9A1 COL9A2 COL9A3 COLQ CP CPAMD8 CPB2 CPE CPN2 CPVL CREG1 CRTAC1 CRYAA CRYAB CRYGS CSF1R CST3 CTBP2 CTNND1 CTSA CTSB CTSF CTSL CTSZ CYB5R3 DAG1 DDX17 DDX19B DDX21 DHX29 DHX57 DIAPH1 DKK3 DLG2 DNAH3 DNAH7 DNAH8 DPP7 DYNC1H1 ECM1 EFEMP1 EFEMP2 EFTUD2 EHD3 EIF3A ELP1 EMB ENO1 ENPP2 EPDR1 ERAP1 F12 F13B F2 F5 F9 FAM3C FASN FBLN1 FBLN5 FBN1 FCGBP FETUB FGA FGB FGFR1 FGG FLNA FLNB FLNC FN1 FRZB FSTL1 FSTL4 FSTL5 FUBP1 FUCA1 FYTTD1 GAA GALNS GAPDH GAS6 GC GGH GLG1 GNS GPR37 GPX3 GRIA4 GRIN2B GSK3A GSN GUCY1B1 H2AC20 H2AX H4C8 HBA2 HCFC1 HEXA HEXB HGFAC HIRA HNRNPA1 HNRNPA2B1 HNRNPR HP HPSE HPX HRG HS3ST6 HSPA13 HSPA5 HSPA8 HSPB1 HSPG2 HUWE1 HYI HYOU1 IDS IGFALS IGFBP2 IGFBP3 IGFBP4 IGFBP7 IGLL1 IL6ST IMPG1 IPO4 IQGAP1 IQGAP3 IRS4 ITGA3 ITGB1 ITIH1 ITIH2 ITIH3 ITIH4 ITIH5 ITM2B JCHAIN JUP KLHL13 KLK3 KLKB1 KNG1 KRT1 KRT10 KRT12 KRT13 KRT14 KRT15 KRT16 KRT17 KRT19 KRT2 KRT3 KRT33B KRT5 KRT7 KRT77 KRT8 KRT85 KRT9 KTN1 LBP LCN1 LCN2 LCP1 LDHA LGALS3BP LIN7C LMNA LMNB1 LOC102724971 LPA LRG1 LRIT1 LRP1 LRP2 LSM14A LSS LTBP2 LUM LYZ MACF1 MAN1A1 MAN2A2 MANBA MAP1B MAP3K7 MAPT MDH1 MED25 MEGF8 MFAP4 MFGE8 MINPP1 MMP2 MRPL57 MST1 MYH1 MYH10 MYH11 MYH3 MYH7 MYH8 MYH9 MYOC NACA NAT10 NCAM1 NCAN NEB NEGR1 NEK11 NELL2 NEO1 NFASC NPC2 NRAP NRCAM NRXN3 NTM NUCB1 NUCLEOLIN OAF OLFM1 OMG OPA1 OPTC ORM1 ORM2 OTUD7A P4HB PACS1 PAM PAPPA2 PARK7 PARP1 PCDH17 PCOLCE PCSK1N PDCD11 PDXK PEBP4 PGK1 PGLYRP2 PI16 PITRM1 PKD1 PKDREJ PKLR PKM PLA2G15 PLBD2 PLD3 PLEC PLG PLOD1 PLTP PLXDC2 PLXNB2 POLR3C PON1 POTEF PPP1R10 PPP2R1B PRDX2 PRELP PRKAR1A PRKCSH PROS1 PRRC2C PRSS3 PSAP PSMC5 PTGDS PTN PTPRG PTPRS QPCT QSOX1 RAP1GDS1 RARRES2 RASGRP4 RBP3 RBP4 RELN RNASE1 RNASE4 RPL23 RPL4 RPL6 RPS3A RPS6KA1 RS1 RTBDN RYR1 SAA4 SASH1 SAXO6 SCAF1 SCFD1 SCG2 SCG3 SEMA3A SEMA7A SERPINA1 SERPINA10 SERPINA3 SERPINA4 SERPINA5 SERPINA6 SERPINA7 SERPINC1 SERPIND1 SERPINE3 SERPINF1 SERPINF2 SERPING1 SERPINI1 SEZ6 SEZ6L2 SF3B1 SHBG SHROOM3 SIAE SLC12A8 SLC2A11 SLC3A2 SMARCA1 SOD3 SPARC SPARCL1 SPATA31H1 SPEG SPOCK1 SPOCK2 SPON1 SPP1 SPTAN1 SPTBN1 SRGAP2 SRRM2 STIP1 STK4 TAF15 TAGLN2 TF TGFBI THBS1 THBS4 TIMP1 TIMP2 TJP2 TLE4 TMEM132A TNC TNR TOR3A TPI1 TPM1 TPM3 TPP1 TRH TRIM16 TSLIG3B TTN TTR TUBA4A TUBB TUBB2B UNC79 USP24 VASN VCAN VCL VCP VGF VIM VPS13C WDR44 WIF1 XPO5 XYLT1 YWHAG ZNF202 ZNF469 ZXDA

Column: mmc1.docx-5-Symbol
Genes (40): ATP5F1A ATP5F1B ATP5F1C ATP5MF ATP5MG ATP5PB ATP5PD ATP5PO COX4I1 COX5A COX6B1 COXFA4 CYC1 CYCS MT-CO2 MT-ND5 NDUFA1 NDUFA10 NDUFA11 NDUFA13 NDUFA5 NDUFA9 NDUFB10 NDUFB5 NDUFB6 NDUFS1 NDUFS2 NDUFS3 NDUFS4 NDUFS7 NDUFS8 NDUFV1 SDHA SDHB SDHC UQCR10 UQCRB UQCRC1 UQCRC2 UQCRFS1

Column: mmc1.docx-6-Symbol
Genes (14): ACO2 CS DLD DLST FH IDH3A IDH3B IDH3G MDH2 OGDH SDHA SDHB SDHC SUCLA2
